Paper: PMC7844395
Gene lists read by software from the paper's tables and supplementary files (Rummagene). Names were converted to human gene symbols, whatever the organism studied; row order is not kept.

Column: Table_1.XLSX-TableS1-Unnamed_0
Caption: pancreas fibrosis, renal fibrosis, and skin fibrosis extracted from published researches are listed in **Supplementary Table 1**  The reported genes of the eight fibrotic diseases  Click here for additional data file
Genes (815): CTLA4 FBN1 C5 TLR6 CXCL8 NR0B2 NGFR PLCZ1 CTRC NCR2 IL4 TGFB3 HPRT1 BDKRB2 ADH7 EGR1 CAPN3 TFAM KLHL3 RICTOR SDC1 ADORA3 HAND2 HLA-DQB1 CD163 GNAS BBC3 STK11 BMP4 PTGER1 SRSF3 CLDN7 CXCR3 ANXA1 WNT5A RPTOR TNF PDGFRB XPNPEP1 IL13 ZNF467 MRC2 PDGFA ENG KCNE2 BLMH BARD1 THG1L PRDX3 MAP3K5 BMPR1A MYOG TNC NRP1 APC YAP1 JUND PRKCB SLC22A4 SMAD1 GLT8D2 IL10 FERMT2 MUC2 AGTR1 AHCYL1 CASP1 IFT140 FGF9 PARD3 STAT4 NPPA SQSTM1 MYPN EPHX2 NOS2 NR2E3 XYLT2 PROM1 HIPK2 IL1RN SNAI2 SHROOM3 IKBKB CXCL16 COL4A3 NEFM MAPK3 JUN VDR LDLR ACKR2 MUC5AC IL21 ATG16L2 CYBB CREB1 PON2 BMP7 PPARG MAPK7 DDX5 TSLP RTN1 TNS1 TACR1 MYLK NLRP10 RAF1 NCF2 PRKG1 MTOR KAT5 PRKAA1 HPS5 MYC DKK1 TGFBR1 NLRP3 DKK4 NR3C2 RUNX2 FGF7 PRSS1 RORA ICOS SPINK1 KCP COMP STAT1 PDPK1 EPHX1 ITGA3 UMOD CCR5 DDAH1 TPH1 CCR1 TCN1 HNRNPF MMP12 THBD F2RL1 PROC CCL7 CD40 CAMK2D SLC4A4 MAPK1 RAG2 RELA ATP8B1 IL15 MUC5B GNMT SFTPA2 EN1 CSF3 RRP9 ERBB4 COL1A1 MET SMAD2 COL1A2 ITGB3 TXN LGALS7 FOXO1 DEFA3 MYD88 CCNT1 WNK4 HNF1B PTGIS PLAT PRKCZ CTSD TGIF1 FGF23 HAS2 ENPP1 CX3CR1 POSTN CRH MAPK14 SERPINH1 BCHE KIR2DL2 IL22 NOTCH3 COMMD1 OLFM4 SCNN1A COL7A1 NCR1 GATA4 CDH16 PTF1A BTNL2 IL1A RXFP3 CNR1 HAVCR1 TNS2 NCF1 TGFBR2 CSF2RA SIRT1 CCNA2 HLA-DRB1 IL1R1 MYBPC3 ITGAM SEC23B CCL25 AREG MEOX2 ICAM1 RYR1 NFE2L2 CAPN5 TBX5 CXXC5 PYCARD IL13RA2 MICA CD226 FABP1 DGKA ATG7 MAP1B THBS1 DDR1 PRKCA PTK2 CLDN1 STAT3 LRP2 RETNLB KRT8 PLAU EPHX4 BRCA1 TXN2 HLA-DPA1 LCLAT1 MGAT4D GPX1 CDH1 ITGB6 ZBTB46 ATG16L1 CD4 DDAH2 TOLLIP CAST COL3A1 GLIS3 BMP6 LSP1 EHMT2 MCL1 AKT1 P2RX7 MMP3 BDKRB1 VLDLR MYH10 CYS1 SIRT3 MMP1 TIMP2 CRIPTO DLG5 S100A12 NPR1 TLR2 MMP2 EZH2 CLDN5 FOXO4 MMP19 C6 XIAP CAV1 LTBP4 PDGFRA RAG1 XBP1 MAPK8 MERTK RTEL1 RAMP2 ICOSLG GSK3B TRPV4 DCTN4 RASSF1 MAP2K1 LTBR IAPP NR1H3 FAN1 PHOX2A KCNN4 HMGB1 PNPLA2 ADRB1 FOXO3 NOX5 IL33 FGF19 CXCL9 RAC1 RAC2 EFNB2 S100A4 CSRP3 PTGDR2 IRS2 EGLN2 APLN HOXB13 CREBBP ENTPD1 BID TWIST1 TTC7A HLA-DRA GPR68 IFT20 KDR FOSL2 EGFR TRIM33 HDAC2 AHR IFNAR1 ABCC8 ADRB3 KIF21A WNK1 THY1 WFDC2 TNNT2 PLAUR CSF1 SNAI1 HAX1 HDAC7 IHH MIF MTHFR PDPN CD69 TNFSF15 ACP1 RYR2 LAMP1 LOX ADCY5 MEF2C KCNMA1 EDN1 F5 KCNJ1 NDUFS6 KIF5A PAX8 KRT18 TP53 SPRY1 FN1 RLN1 CLU ELMOD2 TGIF2 SMURF2 TIMP1 NR4A1 TMBIM6 PKD1L1 RHOA KIR2DL3 CASQ2 HNF4A EPO DNMT1 APLNR DCN GATA1 PINK1 IL33R ITGAV TLE1 PTX3 GNA13 IL1B TCF21 KLF5 CYLD PARN CDH2 IRF5 CAMK2G SLC26A6 CBS HNRNPK BRCA2 SCN5A SELENOP SFTPC NR1D1 REN TNFRSF1A APOE USP13 SPP1 FOXP3 PANX1 ARPC2 FIS1 AGER ANGPT2 DEFA4 CCL21 CYP11B2 LDHA RBFOX2 TRA MYH6 CFTR GNA11 JAG1 NKX2-5 GJA1 LCN2 PTGER3 TUBB3 PAX6 JAK2 PNPLA3 GLIS2 MAOA MMP10 DCK SELP MYL2 CDH11 CUL3 CD248 ABCA3 TNFRSF1B AIM2 PDGFD TGM2 TOM1 CXCL6 RTN4 IGFBP5 KSR1 FGF1 SMAD4 DGAT1 VEGFA AQP1 NOX1 LTB GSN IFNL4 SOCS1 TRAF6 WNT4 PDE5A F10 BAK1 SPARC KLF6 NR3C1 P2RY6 ADM PF4 CCR2 NT5E ITGA1 KIF3A EDNRB CCR7 SPI1 TET3 CCL4 CCL2 FGF21 CCN2 PRKN DPT SFTPA1 CD19 ADAMTS2 TGFB2 SPHK1 TLR9 CHUK MAML1 PARP1 RNF7 GLI2 ALOX5 IFNG TNFRSF18 NGF TGFB1 PRSS23 CCR9 REST RASAL1 TM4SF1 PRKD1 AHI1 SDC4 A1CF S100A9 CDKN1A FCER1G CAT RBPJ MEF2D IL6 IFNGR2 GNA12 PPP2R5E CD44 NLRP12 PRSS3 DSP MMP14 HBEGF ALOX15 FAS MMP9 SGPL1 ADORA2A PDGFB MPZ CRP GPR19 TLR1 GLI1 PLOD2 PPARA GALNT2 TBX21 MAGI2 INVS BCL2L1 KIF1A ALB TIMP3 LEP FHIT BNIP3 TLR7 TNFSF14 ID1 IL4R VHL HBB ADORA1 FOSL1 AFP MDM2 SLC11A1 ATP2A2 BMP2 AOC3 ITPR1 TCAP KRT12 PPP3R1 CCL18 PKD1 SHH LRP5 GTF2H2 CARD8 JUP CNR2 PPP1R13L CRYAB KLF2 SMURF1 S100A8 EDNRA HSPD1 NF1 ADIPOR2 PPARGC1A LTA MFAP5 JAK3 CCL5 CASP3 CLOCK TLR4 CDC42 CCL17 CCL3 HK2 MYOD1 NR1I2 DPP4 STAT6 HLA-B ACTA2 MYH7 IL10RA ALDH2 NPSR1 WT1 GP1BA SOCS3 NOD2 PHEX VEGFB SFRP1 TLR8 MECP2 YBX1 PTGS2 F11R LIF CCR6 BAX ACE2 HPS4 FBRS APOA1 CR1 IKBKG CLCN2 NPHP3 FMOD ANGPT1 CCL19 SLC26A5 SOD2 CTSB ATF4 TULP1 SLC22A5 PRKCG ABCA4 PTGDR PTGFR TNFSF13 IL17A STX1A LEPR PTGIR NPPB BICC1 CD109 HSPA1B DKC1 BMP3 OPRM1 KLRK1 IL9 TPMT DUSP5 BGN TTN BDNF TRIM72 TERT SGK1 IRS1 HSPA1L HTR2B TINF2 NLRC4 GFER EPHX3 NTRK1 CTNNB1 EGLN1 HABP2 SLC3A2 UCP2 DEFA1 CXCL10 SIRT7 PFN2 FYN MAP3K7 DMBT1 ELAVL1 CLIC2 GNAI2 FASLG HIF1A FLI1 BMP1 CXCL13 DNASE1 GJC1 LOXL2 IL12B CD247 CD40LG NLRP6 CCN4 IFNL3 NOTCH1 NR1H2 PTGER4 SMAD3 ROCK1 AZGP1 VIM PTPN2 MMP8 SYT7 PTEN CX3CL1 ITGB1 IL34 TREM2 ERG HFE MSN CDKN2A TUG1 SERPINE1 SFRP2 TSC1 NRG1 MRTFA PIK3R1 CPT1A AGT FAAH N4BP2L2 SREBF1 ADIPOQ KL ACACB NOX4 FAP PDZK1 ILK CSF2 IGF1 TRIB3 HLA-DPB1 TRPC3 HOPX TBXA2R PPARD HGF SMAD7 MMP13 NOS3 MST1 SIX2 GREM1 CXCR4 PKHD1 EPAS1 SMO FOXD1 WNT10B KRAS FOXF1 CD274 AGTR2 TRIM7 HSPB1 PTGER2 ALOX12 HPS1 STC1 NR1H4 TNFRSF8 AARS1 MMP7 TNPO3 SERPINF2 ATF6 CD8A GRB2 AGTRAP HMOX1 RPS5 HYAL2 ANO1 IL18 ELOVL6 CASP8 MAPK9 CTNND1 CUBN VEGFC NFKB1 ROCK2 SPHK2 IL2RG HSP90AB1 DMD HSPA1A TNFSF12 CACNA1H DUOX2 HDAC3 CEBPA
